Paper: PMC5557663
Source: Rummagene, which extracts columns of genes from supplementary tables. Genes are given as human symbols even where the study used another organism, and not in the table's order.

Column: v1.xml-Table_1-Candidate_Gene
Genes (7): ASB10, WDR36, EFEMP1, MYOC, OPTN, TBK1, IL20RB

Column: v1.xml-Table_2-Nearest_Gene
Genes (16): ZP4, FOXC1, ATXN2, TMCO1, AFAP1, SRBD1, PMM2, TMTC2, ELOVL5, PLXDC2, ARHGEF12, CAV1, TXNRD2, GMDS, ABCA1, GAS7
